Paper: PMC13702218
Source: Rummagene, which extracts columns of genes from supplementary tables. Genes are given as human symbols even where the study used another organism, and not in the table's order.

Column: v1.xml-Table_4-Fun; v1.xml-Table_5-Fun; v1.xml-Table_6-Fun; v1.xml-Table_7-Fun; v1.xml-Table_11-Fun; and 1 more
Genes (8): F10, F5, F2, F3, F8, ATP5PF, F9, F7
